Paper: PMC7929494 (part 2 of 2)
Source: Rummagene, which extracts columns of genes from supplementary tables. Genes are given as human symbols even where the study used another organism, and not in the table's order.

Column: cm9-134-584-s006.xlsx-Candidate_target_genes_of_dow-Candidate_target_genes_of_downregulated_DE-miRNAs_53
Caption: Supplemental Digital Content
Genes (53): ACTC1, BMAL2, C1R, CALU, CAPN5, CDH2, CHPF, CLDN1, CLU, COXFA4L3, CRABP2, CRLF1, CTHRC1, DLX5, FAM81B, FJX1, GREM1, HIF1A, HMGA2, HTR2A, IFNE, IGFBP5, IL24, ITGB3, KCNN4, MAP1A, MARCHF4, MMP1, MMP10, MMP2, MMP9, MRO, MSI2, MTHFD2, MYBL2, NCS1, OTX1, PCDH7, PDK1, PSAT1, RAB3B, RRM2, SAMD11, SCARA3, SIX1, SIX4, SLC7A5, SOX2, SPATA18, TNFRSF13C, TOP2A, TP63, TXNDC5

Column: cm9-134-584-s005.xlsx-Candidate_target_genes_of_upr-Candidate_target_genes_of_upregulated_DE-miRNAs_49
Caption: Supplemental Digital Content
Genes (49): ADRB1, ARHGAP29, CABP4, CADM2, CASKIN2, CCDC141, CCDC38, CD55, CDKL2, CITED2, DLC1, DUSP8, EFR3B, FABP4, FOS, FOXD4L1, FREM2, FZD4, FZD5, GAB1, GALNT8, GRM3, HCAR2, HEY1, HHIP, ID4, IFNG, KCNK16, KLF6, LIFR, MAP2, MAPK4, MOGAT1, OLR1, OTULINL, PER2, PER3, PKIA, PRSS21, PTGDR, RAB11FIP1, SEC14L4, SLC25A27, SLC26A7, SPRY4, SYT13, VEGFA, VSIG2, ZNF331

Column: cm9-134-584-s003.xlsx-Upregulated_DE-mRNAs_1160-Upregulated_DE-mRNAs_1160
Caption: Supplemental Digital Content
Genes (1074): ABCA12, ABCA13, ABCB11, ABCG4, ABRA, ACAN, ACKR1, ACTA2, ACTBL2, ACTC1, ACTG2, ACY3, ADAM12, ADAM23, ADAM28, ADAMDEC1, ADAMTS14, ADAMTS16, ADAMTS18, ADAMTS19, ADAMTS2, ADAMTS4, ADAMTS9, ADCY2, ADCYAP1, ADGRB2, ADGRF1, ADGRF4, ADH4, ADH7, ADIPOQ, ADM2, ADORA3, ADRA2A, ADRB3, AGR2, AGT, AHNAK2, AIM2, AK4, AK7, AK8, AKR1B10, ALDH18A1, ALDH1A3, ALDH1B1, ALDH1L1, ALDH1L2, ALDH3A1, ALKAL1, ALPK2, AMTN, ANKFN1, ANKRD18B, ANKRD34B, ANKRD45, ANKUB1, ANLN, AOX1, APCDD1L, APOBEC4, APOD, AQP2, AQP5, ARHGAP40, ARL9, ARMC3, ARMH4, ARX, ASB2, ASB5, ASIC1, ASPHD1, ASPN, ASTN1, ATP10B, ATP12A, ATP1A2, ATP1A4, ATP6V0A4, AVPR1A, B3GNT3, B3GNT6, B4GALNT2, BAAT, BACE2, BARX2, BASP1, BBOX1, BCAS1, BCL2L15, BDKRB1, BDKRB2, BEND6, BFSP2, BHLHA15, BHLHE22, BICC1, BLK, BMAL2, BNC1, BNIP5, BOC, BPIFA1, BPIFA2, BPIFB1, BPIFB2, BRINP3, C1QL2, C1QTNF1, C1QTNF8, C1R, C1S, C22orf15, C2CD4A, C6, C7, CA3, CACNA1E, CACNA1G, CALML3, CALU, CAPN13, CAPN5, CAPN6, CAPS, CASQ1, CATSPERB, CBARP, CBLC, CBLN4, CCDC160, CCDC17, CCDC180, CCDC184, CCDC190, CCDC3, CCDC60, CCDC78, CCDC80, CCL13, CCL18, CCL19, CCL21, CCL22, CCL7, CCN4, CCNA1, CCNO, CCR8, CD164L2, CD177, CD180, CD19, CD1A, CD209, CD24, CD248, CD27, CD38, CD79A, CD79B, CDC20, CDC20B, CDC6, CDH17, CDH2, CDH3, CDHR2, CDHR4, CDKN2A, CDKN3, CEACAM5, CEACAM7, CEMIP, CENPM, CERCAM, CFAP141, CFAP206, CFAP20DC, CFAP251, CFAP263, CFAP300, CFAP57, CFAP61, CFAP65, CFAP77, CFAP95, CFB, CFH, CFHR3, CGREF1, CHAC1, CHI3L1, CHIT1, CHL1, CHP2, CHPF, CHRDL2, CHRNA4, CHST4, CHST6, CHST8, CHST9, CIBAR2, CILP, CILP2, CIMIP2C, CKMT1A, CKMT1B, CLCA2, CLCA4, CLDN1, CLDN10, CLDN14, CLDN16, CLDN2, CLEC11A, CLEC4G, CLIC6, CLMP, CLU, CMKLR2, CNFN, CNGA4, CNN1, CNR2, COCH, COL10A1, COL11A1, COL14A1, COL15A1, COL17A1, COL18A1, COL19A1, COL1A1, COL1A2, COL22A1, COL25A1, COL3A1, COL5A1, COL5A2, COL6A3, COL7A1, COL8A1, COL9A3, COLEC11, COMP, COXFA4L3, CP, CPA3, CPNE4, CPNE5, CPXM1, CPXM2, CPZ, CR2, CRABP1, CRABP2, CRACD, CRISP2, CRISPLD2, CRLF1, CRLF2, CRYBB1, CSMD2, CSPG5, CST2, CTHRC1, CTSE, CTSK, CTXN1, CUX2, CXCL13, CXCL14, CXCL6, CYP19A1, CYP1B1, CYP24A1, CYP27C1, CYP2A13, CYP2F1, CYP7B1, DAPL1, DCLK1, DDIT4, DEFB4A, DEPDC1, DERL3, DES, DGKI, DHRS9, DIO2, DIO3, DIRAS1, DLG2, DLGAP5, DLX5, DMRTA2, DNAAF19, DNAAF8, DNAH2, DNAH3, DNAH5, DNAH7, DNAH9, DNAI3, DNAJB13, DNAJC12, DNAJC22, DOK5, DPEP1, DPP10, DQX1, DRC1, DRC5, DRC7, DRD2, DRD5, DSC3, DSG3, DUSP9, E2F7, E2F8, ECE2, ECEL1, ECT2L, EDN2, EFHC2, EFNB3, ELANE, ELN, ELOVL2, EMILIN1, ENTHD1, EPHA10, EPHA3, EPHB2, EPN3, EPYC, ERICH3, ERICH5, ERN2, ESCO2, ESPN, ESR2, EYA2, F13A1, F2RL2, F5, FABP7, FAIM2, FAM171B, FAM20C, FAM43B, FAM81A, FAM81B, FAP, FAT1, FAT2, FBLIM1, FBLN2, FBN1, FBN2, FBXO16, FBXO32, FCGBP, FCRL5, FCRLA, FDCSP, FER1L6, FERMT1, FGF11, FGF7, FGFBP1, FHL2, FJX1, FKBP10, FKBP11, FLG, FLNC, FMO1, FNDC1, FNDC4, FOXA3, FOXC2, FOXE1, FOXI1, FOXI2, FOXJ1, FOXN4, FOXP3, FRMD5, FRMPD2, FSTL1, FUT2, FUT3, FUT6, GABBR2, GABRA3, GABRP, GAD1, GAL, GALNT15, GALNT17, GAP43, GAS7, GASK1A, GBP6, GCKR, GCNT3, GDA, GDF15, GDNF, GGT5, GJB2, GJB3, GJB4, GJB5, GJB6, GLB1L3, GLIS1, GLYATL2, GNAO1, GNG4, GOLM1, GPC1, GPHA2, GPR12, GPR176, GPR37, GPR84, GPR87, GPR88, GPX2, GPX8, GREB1, GREM1, GRHL3, GRIA3, GRIK5, GRM4, GRM7, GSDMC, GSDME, GSTA1, GSTA2, GYG2, H1-3, H2AC11, H2AC25, H2AC8, H2BC9, H3C3, HABP2, HAMP, HCAR1, HCN4, HECW1, HEPH, HES2, HHLA2, HIF1A, HMCN1, HMGA2, HMGB3, HNF4A, HNF4G, HORMAD1, HOXC5, HOXC6, HPSE2, HR, HRH2, HS3ST1, HS3ST2, HS3ST3A1, HS6ST2, HS6ST3, HSPA4L, HSPB7, HTR2A, HTR2B, HTR3A, HYDIN, IBSP, IER5L, IFNE, IGDCC4, IGF1, IGFBP4, IGFBP5, IGFBPL1, IGFL1, IGFL2, IGLL1, IGLL5, IGLON5, IGSF1, IGSF9, IL10, IL11, IL13RA2, IL1R2, IL24, IL2RA, IL31RA, IL36R, INA, INHBB, INSL3, INSYN2A, IQUB, IRAG1, IRF4, ISM1, ITGA11, ITGA2, ITGA7, ITGB3, ITGB4, ITGBL1, ITM2C, ITPRID1, IVL, JCHAIN, JSRP1, KCND3, KCNE1, KCNE4, KCNF1, KCNG1, KCNG2, KCNH3, KCNJ16, KCNK15, KCNK2, KCNMA1, KCNMB1, KCNN4, KCNQ3, KCNS2, KCTD1, KDELR3, KERA, KIF18B, KIF19, KIF1A, KIF20A, KIF26B, KIF4A, KIRREL1, KISS1R, KLHDC7A, KLHL13, KLK12, KLK13, KRT13, KRT14, KRT15, KRT16, KRT17, KRT23, KRT40, KRT5, KRT6A, KRT6B, KRT75, KRT80, LAMA2, LAMP5, LAX1, LBP, LCN2, LDLRAD1, LDLRAD3, LGALS7B, LGI2, LHCGR, LILRB4, LINGO1, LINGO3, LIPG, LOX, LOXL1, LPAR4, LRFN5, LRRC10B, LRRC15, LRRC17, LRRC26, LRRC43, LRRC4C, LRRC55, LRRC73, LRRIQ1, LRRN1, LRRN2, LRRN4CL, LRRTM1, LTBP1, LTF, LUM, LUZP2, LXN, LY6D, LYPD1, MAP1A, MAP1B, MAP3K19, MARCHF4, MAT1A, MB, MC4R, MCHR1, MCIDAS, MEDAG, MEF2B, MEIS3, MELTF, MEOX1, MEP1A, MESP1, METTL24, MEX3A, MFAP2, MIA, MINAR1, MIXL1, MKI67, MLIP, MMP1, MMP10, MMP11, MMP12, MMP13, MMP14, MMP16, MMP2, MMP3, MMP7, MMP8, MMP9, MMRN1, MND1, MOBP, MOXD1, MRAP, MRO, MS4A1, MS4A6E, MS4A8, MSC, MSI2, MSMB, MTHFD2, MTTP, MUC13, MUC16, MUC21, MUC4, MUC5B, MUCL1, MXRA5, MYBL2, MYBPC2, MYEOV, MYH11, MYO3B, MYOCD, MZB1, NALF2, NCAPH, NCCRP1, NCS1, NDP, NECTIN1, NEK10, NEK2, NELL1, NETO1, NGEF, NGFR, NIPAL4, NKAIN4, NME1, NME1-NME2, NPAS2, NPTX2, NRK, NRXN2, NSG1, NTN1, NTS, NUGGC, NWD1, NXPE4, NXPH4, OAF, ODAD2, ODAD3, OGDHL, OLIG2, OR52N5, OSR2, OTX1, P2RX5, P2RY6, P3H3, P4HA3, PACRG, PADI1, PALM2AKAP2, PAMR1, PAPPA, PAPPA2, PAX5, PAX9, PBK, PC, PCBP3, PCDH7, PCP4, PCSK1, PCSK1N, PCSK2, PDE1A, PDK1, PDLIM4, PF4V1, PGF, PGLYRP4, PGM2L1, PHLDA2, PI15, PI3, PIERCE1, PIM2, PIP, PITX1, PKIB, PKP1, PKP2, PLA2G2A, PLA2G7, PLAAT2, PLAU, PLCH2, PLD5, PLEKHA4, PLEKHG7, PLEKHS1, PLN, PLPP2, PLPP4, PLPPR4, PLTP, PLVAP, PLXNA4, PMCH, PNCK, PNMA8A, PNOC, PODN, PODNL1, POSTN, POU2AF1, PPP2R2C, PRDX4, PRG4, PROB1, PROK1, PROM1, PROM2, PRR15, PRR7, PRRX1, PRRX2, PRSS1, PRSS3, PRUNE2, PSAT1, PSCA, PTCHD4, PTGER1, PTGES, PTGFRN, PTPRH, PTPRN, PTPRT, PTPRZ1, PTX3, PYCR1, PZP, R3HDML, RAB36, RAB3B, RAB3C, RAB3IL1, RAET1E, RALGPS2, RAMP1, RARRES1, RASAL1, RASD2, RBM24, REEP2, RET, RGMA, RGS22, RHBDL2, RHBDL3, RHOV, RIBC2, RIMS2, RNASE2, ROPN1L, ROR2, RPRML, RRM2, RSPH4A, RSPH9, S100A2, S100B, S100G, S100P, S1PR3, SAA1, SAA2, SAA2-SAA4, SAA4, SACK1A, SACK1B, SACK1D, SACK1F, SALL4, SAMD11, SAMD15, SAPCD2, SBK3, SBSN, SCAMP5, SCARA3, SCARA5, SCG2, SCG5, SCGB3A1, SCRG1, SDK1, SDK2, SDS, SEL1L3, SEMA6B, SERINC2, SERPINA3, SERPINA5, SERPINB13, SERPINB2, SERPINB3, SERPINB4, SERPINB5, SERPINB7, SERPIND1, SERPINE2, SERPINF1, SFN, SFRP2, SFRP4, SGPP2, SH3PXD2B, SHANK1, SHISA8, SHISAL1, SHISAL2B, SHOX2, SIX1, SIX2, SIX3, SIX4, SLAMF7, SLAMF9, SLC10A6, SLC16A10, SLC16A7, SLC17A9, SLC1A3, SLC1A4, SLC22A16, SLC24A2, SLC25A21, SLC27A2, SLC28A3, SLC2A1, SLC2A4, SLC2A5, SLC30A2, SLC38A11, SLC38A8, SLC39A14, SLC44A4, SLC4A11, SLC4A3, SLC52A1, SLC5A5, SLC5A8, SLC6A2, SLC7A5, SLCO5A1, SLN, SMIM43, SMOC1, SMOC2, SMPX, SNAP25, SOWAHA, SOX11, SOX2, SPAG4, SPATA17, SPATA18, SPDEF, SPEF1, SPIB, SPINK1, SPOCK1, SPON1, SPP1, SPRED3, SPRR2D, SPSB1, SPTBN2, SRD5A2, SRGAP3, SRPX2, SRRM3, SSC5D, SSR4, SSTR2, SSTR3, SSUH2, ST6GAL1, ST6GALNAC1, ST8SIA2, STAC2, STEAP1, STEAP2, STEAP3, STK32A, STMN2, STRA6, SUGCT, SULF1, SULF2, SYNDIG1, SYNJ2, SYNPO2, SYT12, SYT5, SYT8, TACR1, TAGLN, TCN1, TDO2, TENM4, TENT5C, TEX26, TEX9, TFAP2A, TG, TGM3, TGM5, THBS2, THBS4, THSD7B, THY1, TIMP1, TIMP4, TLL2, TLR10, TM4SF19, TMC3, TMEM132C, TMEM132E, TMEM156, TMEM158, TMEM190, TMEM200C, TMEM215, TMEM229A, TMEM232, TMEM40, TMEM45A, TMEM59L, TMPRSS4, TMPRSS7, TMT1B, TNC, TNFAIP6, TNFRSF10C, TNFRSF11B, TNFRSF13C, TNFRSF17, TNFRSF18, TNFRSF21, TNFRSF6B, TNFSF11, TNN, TNS4, TOP2A, TOX3, TP53AIP1, TP63, TP73, TPBG, TPX2, TRIM29, TRIM31, TRIM55, TRIP13, TRPV4, TRPV6, TSHR, TSHZ2, TSPAN1, TSPAN11, TSPAN19, TTC29, TTR, TTYH3, TUBB2B, TUBB3, TWIST1, TXNDC5, UBXN10, UCHL1, UCN2, UCN3, UGT1A3, UGT1A6, UGT2A1, UHRF1, UMODL1, UNC13A, UPK1B, URB1, USH1C, VAT1L, VCAM1, VCAN, VPREB3, VSIG1, VSTM2L, VTCN1, VWA3B, VWCE, WDR38, WFDC2, WNK2, WNT10A, WSCD2, WT1, XCR1, XIRP1, XPNPEP2, ZG16B, ZMYND10, ZNF215, ZNF385D, ZNF469, ZNF474, ZNF648, ZNF703, ZPLD1, ZSCAN4

Column: cm9-134-584-s001.xlsx-The_downstream_target_genes_for-Unnamed_1
Caption: Supplemental Digital Content
Genes (1266): AADACL3, AASDHPPT, ABCA3, ABCB1, ABCB9, ABCF1, ABHD18, ABHD2, ACAP2, ACBD7, ACER3, ACSL1, ACSL4, ACTA1, ACTB, ACTC1, ACTN4, ACTR3B, ACTR3C, ADAMTS17, ADAMTS9, ADAR, ADCY9, ADD2, ADM, ADO, ADRB1, AFF1, AGO1, AGO2, AGO3, AGTPBP1, AGTR1, AIRE, AJAP1, AKAP1, AKAP8L, AKNA, AKT1, ALDOA, AMER1, ANG, ANKEF1, ANKRD33B, ANKRD40, ANKRD42, ANKRD52, ANO5, ANP32B, ANXA5, AP2B1, APCDD1, APIP, APOL6, AR, AREL1, ARF1, ARGFX, ARHGAP29, ARHGAP5, ARID1A, ARID5B, ARIH1, ARK2N, ARL10, ARL4A, ARL4C, ARL5B, ARMCX3, ARPC5, ARPP19, ARSJ, ASAP1, ASH1L, ATAD5, ATG10, ATG2B, ATG5, ATG7, ATM, ATP10D, ATP2A2, ATP5F1A, ATP5MC3, ATP5MK, ATP6V1A, ATP6V1G1, ATP7A, ATXN1, ATXN3, AURKA, B4GALT1, B4GALT7, BACH2, BAG5, BAHD1, BAP1, BBS4, BCAS4, BCL6, BCOR, BDH1, BLCAP, BLTP1, BMI1, BNC2, BOLA1, BRIP1, BSDC1, BTF3L4, BTG3, BTRC, C10orf105, C19orf12, C1QTNF3, C1QTNF9, C1orf50, C2CD5, C4orf46, C5orf15, C5orf24, C8orf33, CA8, CABP4, CADM2, CALHM5, CALM1, CALM2, CAMSAP1, CASKIN1, CASKIN2, CASP3, CASP8, CASR, CBLL2, CBX3, CBX4, CBX8, CCDC117, CCDC127, CCDC141, CCDC38, CCDC80, CCDC83, CCDC9B, CCL2, CCN2, CCNB1, CCND2, CCNT1, CCT5, CD164, CD300LB, CD55, CD9, CDC42SE1, CDC5L, CDC73, CDCA2, CDCA7, CDCP1, CDK1, CDK14, CDKL2, CDKN1A, CELF1, CEMIP2, CENPA, CEP19, CERCAM, CERS2, CES3, CFAP97D1, CFHR5, CHEK1, CHML, CHMP2B, CHMP3, CIT, CITED2, CKAP2L, CKS2, CLDND1, CLEC2D, CLIC4, CLN8, CLPB, CLTC, CNBP, CNDP2, CNKSR3, CNOT6, COIL, COL4A1, COPG1, COPS4, COPS7B, COPS8, COTL1, CPD, CPEB2, CPEB4, CREBZF, CREG1, CRK, CRLF3, CRLS1, CRTAP, CSDE1, CSNK1G2, CTDNEP1, CTNND1, CTTN, CUL2, CXCL12, CXCL5, CYP24A1, CYP27B1, CYP4F11, DACT3, DAD1, DAGLA, DAZAP2, DCAF16, DCAF4L1, DCAF5, DCLRE1C, DCTN4, DCTN6, DCUN1D5, DDB1, DDIT4, DDOST, DDX19A, DDX3X, DDX52, DDX55, DECR1, DENND5B, DENND6A, DEPDC1, DEPTOR, DGAT2L6, DGKB, DGKG, DHX16, DICER1, DIDO1, DKK1, DLC1, DLG5, DMD, DNAAF5, DNAJB6, DNAJB9, DNAJC21, DNAJC5, DNAL1, DNMT3A, DNMT3B, DNTTIP2, DOCK1, DOK6, DPM2, DPYSL5, DRD1, DSN1, DST, DSTYK, DUSP10, DUSP7, DUSP8, DYNC1H1, DYRK2, E2F2, E2F5, ECHDC1, EDC3, EDEM3, EEF2K, EFHC1, EFNB1, EFR3B, EIF1AD, EIF1AX, EIF2B1, EIF4A1, EIF4EBP2, EIF5A2, EIF5AL1, ELF2, ELK4, ELL2, EMB, EMC7, EMC8, EMSY, ENTPD1, EOGT, EPHX4, ERGIC2, ERO1B, ESPL1, ETS1, ETS2, ETV6, EVI5, EXOC6, EXOC8, EXOG, EXOSC2, EXOSC5, EXT1, F2RL1, FABP4, FAM163A, FAM193A, FAM199X, FAM76A, FASTKD4, FBXL3, FBXO47, FCHO2, FDXR, FEM1A, FGA, FGB, FGF2, FGG, FHL2, FKBP1A, FLCN, FLNA, FMN1, FMR1, FNDC3B, FNIP1, FOLR1, FOS, FOXC1, FOXD4, FOXD4L1, FOXD4L4, FOXD4L5, FOXG1, FOXJ3, FOXL1, FOXN3, FOXO3, FOXP3, FOXP4, FRAT1, FREM2, FRK, FRRS1, FUT4, FZD1, FZD3, FZD4, FZD5, FZD9, G3BP2, G6PC2, GAB1, GABPB1, GABRG1, GALNT2, GALNT7, GALNT8, GATA6, GCK, GDNF, GEMIN6, GHITM, GIGYF1, GINM1, GJD3, GLI2, GLRX2, GMDS, GNA12, GNA13, GNAI1, GNAL, GNAS, GNAT1, GNB1, GNL3L, GOLM1, GOLPH3L, GPATCH11, GPBP1L1, GPR141, GPR176, GRAMD2B, GRID1, GRIK3, GRK2, GRM3, GRPEL2, GSK3B, GSKIP, GTF2A1, GTF2B, GTF2E1, GTF2H1, GUCD1, GUF1, GYG1, H2AZ1, H2AZ2, H2BC11, H2BC12, H3-3B, H3C13, H3C2, H3C7, H3C8, HAT1, HAUS8, HAX1, HCAR2, HDGF, HDGFL3, HEATR5A, HERC2, HES1, HEXIM1, HEY1, HHIP, HHLA2, HIF1A, HIF1AN, HIP1R, HIVEP1, HLA-DQB2, HMBOX1, HMGA2, HMGN1, HMGN3, HMGXB4, HNRNPA0, HNRNPC, HNRNPR, HNRNPU, HOXA11, HOXA7, HOXB13, HOXC13, HOXC8, HOXD12, HOXD3, HPS3, HS3ST1, HSP90AA1, HSPA13, HSPA14, HSPA1B, HSPA4, HSPA5, HSPE1-MOB4, HUWE1, HYCC1, IAPP, IARS1, ICAM1, ID4, IFNAR1, IFNG, IFNGR2, IGFBP1, IGSF8, IL12RB2, IL15, IL25, IL40, IL5RA, IL6R, ILF2, ILRUN, ING5, INHBA, INS, INTU, IRF2BP2, ITGA5, ITPKB, ITPRIPL1, ITPRIPL2, JADE3, JAG1, JAG2, JARID2, JAZF1, KCNA6, KCNB2, KCNJ4, KCNJ6, KCNK10, KCNK16, KCNMB1, KCTD10, KDM4C, KDM5B, KHSRP, KIAA0319L, KIAA1191, KIAA1549L, KIF18B, KIF1A, KIF21A, KIF3B, KIF5C, KLF13, KLF3, KLF6, KLF7, KLHDC10, KLHL15, KLHL23, KLHL27, KLHL3, KLHL42, KLHL9, KMT2B, KMT5A, KPNA2, KPNA3, KPNA4, KRAS, KRT222, L1CAM, L2HGDH, LAPTM4A, LARP1, LATS2, LBR, LDHA, LDLR, LEPROT, LGALS3BP, LGALS8, LHFPL6, LIF, LIFR, LILRA2, LIMA1, LIN28B, LIPG, LMAN1, LMNB1, LMNB2, LRATD1, LRCH1, LRP6, LRPPRC, LRRC1, LRRC15, LRRC4, LRRC59, LRRC63, LSM14A, LSM3, LVRN, LYPLA1, LYRM7, LYSMD3, LZIC, MAGEA12, MAGEA3, MAGEA6, MAGI2, MAK, MALT1, MAP2, MAP2K7, MAP3K12, MAP3K21, MAP4K4, MAP7, MAP7D1, MAPK4, MARCKS, MAT1A, MBNL2, MBNL3, MC2R, MCAM, MCFD2, MCL1, MCM2, MCMBP, MDM2, MEAF6, MECP2, MED10, MED12, MED13, MEGF9, MEIS1, MET, MFAP3, MFAP5, MGAT1, MGAT4A, MGAT4C, MGMT, MICA, MIEF1, MIER1, MINDY2, MINK1, MLEC, MLH1, MLLT10, MLLT3, MMGT1, MMP13, MMP16, MMS22L, MOB3B, MOB4, MOCS2, MOGAT1, MOSMO, MPEG1, MPLKIP, MPRIP, MRPL34, MRPL35, MRPS18C, MRPS21, MRRF, MSANTD3, MSANTD3-TMEFF1, MSH6, MSI2, MSL2, MT2A, MTA3, MTAP, MTCL1, MTF2, MTHFD2, MTMR7, MTMR9, MTPN, MTSS2, MXD1, MXI1, MXRA7, MYADM, MYBL1, MYBPC1, MYC, MYCBP2, MYL12A, MYLIP, MYO10, MYO1D, MYO3A, MYO9B, MZT1, NABP1, NBAS, NBEA, NCAM2, NCK2, NDFIP2, NDST1, NDUFB6, NDUFS1, NES, NETO2, NEUROD1, NEXMIF, NF2, NFAT5, NFATC2IP, NFATC3, NFE2L1, NFIA, NFIC, NGDN, NHLRC3, NHS, NHSL2, NKAPD1, NKRF, NKX6-1, NLK, NOL9, NOP56, NOTCH1, NPM1, NPM3, NR2F2, NR4A3, NR6A1, NRBF2, NRIP1, NSL1, NTRK3, NUCB2, NUCKS1, NUCLEOLIN, NUDT3, NUFIP2, NUMB, NUP188, NUP50, NUP62, NXF1, NXPH3, NYAP2, OCRL, OGT, OLR1, OR2C3, OR6A2, OSBP2, OSTM1, OTUD4, OTUD7B, OTULINL, P3H1, PAFAH1B2, PALM2AKAP2, PAPOLG, PARM1, PARP1, PARP11, PAWR, PBX3, PCBP1, PCDH1, PCGF2, PCGF3, PCGF5, PCLO, PCMT1, PCNX1, PCNX2, PCSK1, PCSK1N, PDE12, PDE4DIP, PDE7A, PDHX, PDPK1, PDXK, PEA15, PER2, PER3, PEX19, PEX2, PFDN2, PFKFB2, PHACTR2, PHAX, PHF10, PHF12, PHF13, PHF6, PHLDA1, PHLDB2, PHLPP1, PIK3CG, PITPNM1, PKIA, PLA2G4D, PLAGL2, PLEKHA3, PLEKHA6, PLEKHA8, PLEKHF2, PLEKHG4, PLSCR4, PLXNB2, PLXNC1, PMEPA1, PNISR, PNMA2, PNPO, POLE3, POLQ, POLR1B, POT1, POU2F1, POU2F2, PPHLN1, PPIL2, PPM1A, PPM1L, PPP1CC, PPP1R15B, PPP1R3B, PPP2R2A, PPP2R5E, PPP3R1, PPP4R3B, PRDM1, PRELID3B, PRKAB1, PRKCD, PRKCE, PRKCH, PRKD3, PRNP, PRPF8, PRR14L, PRRC2B, PRRC2C, PRRT2, PRSS21, PSMD7, PSPC1, PTBP2, PTEN, PTGDR, PTP4A2, PTP4A3, PTPN3, PTPRF, PTPRJ, PWWP2A, PYURF, QSER1, RAB10, RAB11FIP1, RAB14, RAB1B, RAB21, RAB27A, RAB31, RAB3B, RAB3IP, RAB5B, RAB5C, RAB5IF, RAB6A, RAD23B, RAD51, RALY, RANBP1, RANGAP1, RAPH1, RASA1, RASA4, RASGRP3, RBFOX2, RBM23, RBM39, RBM7, RC3H1, RCOR1, RDX, RECK, RECQL, REST, RET, RETREG3, REXO2, RFK, RGL2, RGMA, RGMB, RGS17, RHOA, RHOBTB1, RHOBTB3, RHOC, RNASEL, RNF103-CHMP3, RNF111, RNF138, RNF141, RNF38, RNF41, ROBO1, RPA1, RPAP2, RPF2, RPH3A, RPL12, RPL27A, RPL3, RPL35A, RPL37A, RPL7L1, RPLP0, RPRD2, RPS24, RPS3, RPS4X, RPS4Y1, RPS7, RPSA2, RREB1, RSBN1, RSF1, RSRC1, RSU1, RTL8A, RUFY2, RUNX3, SAE1, SAMD8, SAP30, SAR1B, SARAF, SATB2, SC5D, SCAMP2, SCAMP4, SCD, SCIMP, SCIN, SCO1, SCYL3, SDC2, SDC3, SDC4, SEC14L4, SEC31A, SEC62, SEC63, SECISBP2L, SELE, SENP3, SEPTIN7, SERGEF, SERPINB9, SERTAD2, SESN1, SESN2, SESN3, SETBP1, SETX, SF1, SF3B1, SFN, SFRP1, SFT2D2, SFXN1, SGCD, SGPP2, SH3GLB1, SIAH2, SIGLEC14, SIK3, SIX3, SIX4, SKI, SKP1, SLAIN2, SLC10A7, SLC18B1, SLC1A2, SLC24A2, SLC25A12, SLC25A27, SLC25A28, SLC25A36, SLC25A46, SLC26A7, SLC29A1, SLC35A1, SLC39A6, SLC3A1, SLC43A2, SLC44A1, SLC46A3, SLC6A8, SLC7A11, SLC7A2, SLC7A5, SLC8A1, SLX4, SMAD4, SMARCA5, SMC3, SMG1, SMG7, SMOC1, SMR3B, SMURF2, SNAI1, SNRK, SNRNP27, SNRPD3, SNX2, SNX24, SNX5, SOBP, SOCS5, SOCS7, SOD2, SOX4, SOX9, SP1, SP100, SP4, SP7, SPANXN1, SPANXN5, SPARC, SPIC, SPNS1, SPOPL, SPP1, SPRED1, SPRED2, SPRING1, SPRTN, SPRY1, SPRY3, SPRY4, SRC, SREBF1, SREK1IP1, SRP54, SRP72, SRPX2, SRRD, SRRM2, SRSF10, SRSF11, SSBP2, STAG2, STAMBP, STK40, STMN1, STN1, STOML2, STOX2, STRN, STT3A, STX16, STX4, STX7, SULT1B1, SUMO1, SURF4, SUZ12, SVIP, SYCE1L, SYDE2, SYNJ2, SYP, SYT13, SYT4, TAB2, TAF1B, TAPBP, TBC1D1, TBC1D5, TBC1D9, TBL1XR1, TBXA2R, TCERG1, TDG, TENT4A, TENT4B, TENT5A, TET3, TFDP1, TFDP2, TFPI, TGFBR2, TGFBR3, TGIF1, TGM2, THBS1, TIAM1, TIMM10, TIPRL, TLR2, TM4SF1, TM9SF3, TMCO1, TMED10, TMEFF1, TMEM109, TMEM158, TMEM170B, TMEM182, TMEM209, TMEM40, TMEM50B, TMEM68, TMEM79, TMEM9, TMPO, TMPRSS12, TMPRSS15, TNFSF9, TNPO1, TNPO2, TNRC6A, TNRC6B, TOP1MT, TOP2A, TOR1AIP1, TP53INP1, TPD52, TPPP, TRA2B, TRAF6, TRAPPC2, TRIAP1, TRIB3, TRIM13, TRIM2, TRIM27, TRIM37, TRIM4, TRIM42, TRIM67, TRIP10, TRMT112, TRMT13, TRPM6, TRPV2, TRRAP, TSC22D2, TSLP, TSPAN1, TSPYL1, TTYH3, TUBB, TUBB2A, TVP23C, TXNDC5, TXNIP, TXNRD1, UBA6, UBB, UBE2D1, UBE2D3, UBE2G1, UBE2Z, UFC1, UFL1, UGT2B17, UHMK1, ULK3, UNC13A, UNC5B, UQCRFS1, USP2, USP25, USP28, USP35, USP6NL, UST, UTP4, VAMP3, VEGFA, VEZF1, VGLL2, VGLL4, VLDLR, VPS26B, VPS35, VSIG2, WAC, WASF3, WASL, WDR3, WNT5A, WTIP, XBP1, XKR4, XPO1, XPO6, XPOT, XPR1, XRCC2, XRCC3, XRCC5, XRN1, YAF2, YBX1, YWHAE, YWHAZ, YY1, ZBED3, ZBTB10, ZBTB18, ZBTB20, ZBTB34, ZBTB37, ZBTB39, ZBTB47, ZBTB7A, ZBTB8B, ZC3H12C, ZC3H18, ZC3HAV1L, ZCCHC14, ZDBF2, ZDHHC15, ZDHHC6, ZDHHC9, ZEB1, ZEB2, ZER1, ZFAND1, ZFHX4, ZFP14, ZFP30, ZFP36L1, ZFX, ZHX3, ZIK1, ZKSCAN5, ZMAT3, ZMIZ1, ZNF107, ZNF12, ZNF207, ZNF224, ZNF256, ZNF264, ZNF267, ZNF275, ZNF318, ZNF319, ZNF324B, ZNF331, ZNF354C, ZNF367, ZNF431, ZNF460, ZNF507, ZNF512B, ZNF516, ZNF550, ZNF551, ZNF556, ZNF562, ZNF573, ZNF578, ZNF587, ZNF608, ZNF609, ZNF610, ZNF641, ZNF652, ZNF670, ZNF678, ZNF689, ZNF703, ZNF724, ZNF740, ZNF784, ZNF805, ZNF850, ZNF860, ZNHIT6, ZRANB1, ZWINT, ZXDA, ZXDB, ZZZ3
